Paper: PMC7510204
Gene lists read by software from the paper's tables and supplementary files (Rummagene). Names were converted to human gene symbols, whatever the organism studied; row order is not kept.

Column: IJNS-04-00012.nxml--Gene
Caption: as, among the three male babies, two reflected the metabolic disorder of their mothers. **Table 2**  The clinical cases diagnosed by newborn screening using tandem mass spectrometryMAT I, MAT IIIGLDCAMTASS1ACADSACADMMMACHCPCCAGIFMCCC1MCCC2MLYCDHMGCL
Genes (7): MMACHC ASS1 ACADS HMGCL PCCA ACADM MLYCD
